Paper: PMC7237696
Source: Rummagene, which extracts columns of genes from supplementary tables. Genes are given as human symbols even where the study used another organism, and not in the table's order.

Column: 41467_2020_16323_MOESM4_ESM.xlsx-Sheet1-gene_name; 41467_2020_16323_MOESM4_ESM.xlsx-Sheet1-ensembl_id
Caption: and not by selection against deleterious mutations. The depletion in coding sequences was around **2**  Supplementary Data 2
Genes (29): CRB1, KIF2B, CEP135, RHOBTB1, CYP11B1, FSIP2, LAMC3, NPDC1, XDH, ZMYM1, DOCK2, RSL24D1, SLC39A6, ADGRB2, SPTBN4, WDR59, PKHD1L1, GYS2, LHFPL3, NPTX2, OR2G3, SPACA1, LAMA1, TBC1D13, DNAH1, SYNE1, MYH14, DISP2, HSD17B6
